Paper: PMC7296060
Gene lists read by software from the paper's tables and supplementary files (Rummagene). Names were converted to human gene symbols, whatever the organism studied; row order is not kept.

Column: fmicb-11-01241.nxml--Sample
Caption: A total of 14 Streptococcus spp. strains (**Table 1**)  Streptococcus spp. strains used in this study; total peptides were identified by LC-ESI-MS/MS and number of phage peptides was analyzed by BLASTpST1ST2ST3ST4ST5ST6ST7ST8ST9ST10ST11ST12ST13ST14
Genes (9): CD82, CRYBG1, DENND2B, KLF6, MMP11, SDCBP, ST13, ST14, ST7
